Paper: PMC8488672
Gene lists read by software from the paper's tables and supplementary files (Rummagene). Names were converted to human gene symbols, whatever the organism studied; row order is not kept.

Column: pnas.2025451118.sd01.csv--GENE_NAME
Genes (1394): A1BG, ABHD13, ABHD14A, ABHD3, ACE, ACE2, ACP3, ACP4, ACVR1, ACVR1B, ACVR1C, ACVR2A, ACVR2B, ACVRL1, ADAM10, ADAM11, ADAM12, ADAM15, ADAM18, ADAM19, ADAM2, ADAM20, ADAM21, ADAM22, ADAM23, ADAM28, ADAM29, ADAM30, ADAM32, ADAM33, ADAM7, ADAM8, ADAM9, ADGRA2, ADGRA3, ADGRF5, AGER, AJAP1, ALCAM, ALK, ALPI, ALPL, ALPP, AMHR2, AMIGO1, AMIGO2, AMIGO3, AMN, ANPEP, ANTKMT, ANTXR1, ANTXR2, APCDD1, APCDD1L, APLP1, APLP2, APMAP, APOO, APP, AREG, ARMH4, ART1, ART3, ART4, ASGR1, ASGR2, ASPHD1, ATP1B1, ATP1B2, ATP4B, ATRAID, ATRN, ATRNL1, AXL, AZGP1, BACE1, BACE2, BAMBI, BCAM, BCAN, BMP10, BMP5, BMPR1A, BMPR1B, BMPR2, BOC, BSG, BST1, BST2, BTC, BTLA, BTN1A1, BTN2A1, BTN2A2, BTN3A1, BTN3A2, BTN3A3, BTNL2, BTNL3, BTNL8, C11orf24, C11orf87, C14orf132, C14orf180, C16orf54, C19orf18, C19orf38, C1GALT1, C1GALT1C1, C1orf159, C2CD2L, C3orf18, C5orf15, C6orf89, C9orf57, CA12, CA14, CA4, CA9, CACHD1, CACNA2D3, CACNA2D4, CADM1, CADM2, CADM3, CADM4, CATSPERD, CATSPERE, CATSPERG, CCDC107, CCDC47, CCPG1, CD101, CD109, CD14, CD160, CD163, CD164, CD164L2, CD177, CD180, CD19, CD1A, CD1B, CD1C, CD1D, CD1E, CD2, CD200, CD200R1, CD200R1L, CD207, CD22, CD226, CD24, CD244, CD247, CD248, CD27, CD274, CD276, CD28, CD300A, CD300C, CD300E, CD300LB, CD300LD, CD300LF, CD300LG, CD302, CD320, CD33, CD34, CD3D, CD3E, CD3G, CD4, CD40, CD44, CD46, CD47, CD48, CD5, CD52, CD55, CD58, CD6, CD68, CD69, CD7, CD72, CD79A, CD79B, CD80, CD83, CD84, CD86, CD8A, CD8B, CD93, CD96, CD99, CD99L2, CDCP1, CDH1, CDH10, CDH11, CDH12, CDH13, CDH15, CDH16, CDH17, CDH18, CDH19, CDH2, CDH20, CDH22, CDH24, CDH26, CDH3, CDH4, CDH5, CDH6, CDH7, CDH8, CDH9, CDHR1, CDHR2, CDHR3, CDHR5, CDON, CEACAM1, CEACAM16, CEACAM18, CEACAM19, CEACAM20, CEACAM21, CEACAM3, CEACAM4, CEACAM5, CEACAM6, CEACAM7, CEACAM8, CEMIP2, CFAP47, CFAP54, CHL1, CHODL, CILP, CILP2, CLCA2, CLCA4, CLEC10A, CLEC12A, CLEC12B, CLEC14A, CLEC17A, CLEC2A, CLEC2B, CLEC2L, CLEC4A, CLEC4D, CLEC4E, CLEC4F, CLEC4G, CLEC5A, CLEC6A, CLEC7A, CLEC9A, CLMP, CLSTN1, CLSTN2, CLSTN3, CLTRN, CNMD, CNST, CNTFR, CNTN1, CNTN2, CNTN3, CNTN4, CNTN5, CNTN6, CNTNAP1, CNTNAP2, CNTNAP3, CNTNAP4, CNTNAP5, CORIN, CPM, CR1, CR2, CRB1, CRB2, CRB3, CREB3L2, CRIM1, CRIPTO, CRLF1, CRLF2, CRTAM, CSF1, CSF1R, CSF2RA, CSF2RB, CSF3R, CSPG5, CT83, CTLA4, CUZD1, CX3CL1, CXADR, CXCL16, CYYR1, DAG1, DCBLD1, DCBLD2, DCC, DCT, DDOST, DDR1, DDR2, DGCR2, DIPK1A, DIPK1B, DLK1, DLK2, DLL1, DLL3, DLL4, DNER, DPEP1, DPEP2, DPEP3, DPP4, DPP6, DSC1, DSC2, DSC3, DSCAM, DSCAML1, DSE, DSG1, DSG2, DSG3, DSG4, ECSCR, EDA, EDA2R, EDAR, EFNA3, EFNA5, EFNB1, EFNB2, EFNB3, EGF, EGFR, ELAPOR1, ELAPOR2, ELFN1, ELFN2, EMB, EMC1, EMC10, EMC7, EMCN, ENG, ENPEP, ENPP5, ENTREP1, EPCAM, EPGN, EPHA1, EPHA10, EPHA2, EPHA3, EPHA4, EPHA5, EPHA6, EPHA7, EPHA8, EPHB1, EPHB2, EPHB3, EPHB4, EPHB6, EPOR, EQTN, ERBB2, ERBB3, ERBB4, EREG, ERMAP, ERN2, ESAM, ESYT3, EVA1C, EVC2, EVI2A, EVI2B, F11R, F3, FAM171A1, FAM171B, FAM174A, FAM174B, FAM174C, FAM187A, FAM187B, FAM209A, FAM209B, FAM234A, FAM234B, FAM241A, FAM241B, FAP, FAS, FASLG, FCAMR, FCAR, FCER1A, FCER2, FCGR1A, FCGR2A, FCGR2B, FCGR2C, FCGR3A, FCGR3B, FCGRT, FCMR, FCRL1, FCRL2, FCRL3, FCRL4, FCRL5, FCRL6, FCRLA, FCRLB, FGFR1, FGFR2, FGFR3, FGFR4, FGFRL1, FIBCD1, FIMP1, FKTN, FLRT1, FLRT2, FLRT3, FLT1, FLT3, FLT3LG, FLT4, FNDC3A, FNDC3B, FNDC4, FNDC9, FOLR1, FOLR2, FRMD3, FRMD5, FRRS1L, FSTL4, FSTL5, FURIN, FUT1, FXYD4, FXYD5, GAS1, GFRA1, GFRA2, GFRA3, GFRA4, GFRAL, GGT1, GGT5, GGT7, GGTA1, GHR, GINM1, GLDN, GLG1, GLIPR1, GLIPR1L2, GLMP, GLT8D1, GLT8D2, GML, GNA13, GOLM1, GP1BA, GP1BB, GP2, GP5, GP6, GP9, GPA33, GPC1, GPC2, GPC3, GPC4, GPC6, GPIHBP1, GPNMB, GUCY2C, GUCY2D, GUCY2F, GYPA, GYPB, GYPC, HAPLN2, HAPLN3, HAPLN4, HAVCR1, HAVCR2, HBEGF, HCST, HEG1, HEPACAM, HEPACAM2, HEPH, HEPHL1, HFE, HHLA2, HPN, HYAL2, HYAL4, ICAM1, ICAM2, ICAM3, ICAM4, ICAM5, ICOS, ICOSLG, IFNAR1, IFNAR2, IFNGR1, IFNGR2, IFNLR1, IGDCC3, IGDCC4, IGF1R, IGF2R, IGFBP7, IGFBPL1, IGFLR1, IGLL1, IGLON5, IGSF1, IGSF11, IGSF21, IGSF3, IGSF5, IGSF6, IGSF8, IGSF9, IGSF9B, IL10RA, IL10RB, IL11RA, IL12B, IL12RB1, IL12RB2, IL13RA1, IL13RA2, IL15RA, IL17RA, IL17RB, IL17RC, IL17RD, IL17RE, IL18BP, IL18R1, IL18RAP, IL1R1, IL1R2, IL1RAP, IL1RAPL1, IL1RAPL2, IL20RA, IL20RB, IL21R, IL22RA1, IL23R, IL27RA, IL2RA, IL2RB, IL2RG, IL31RA, IL33R, IL36R, IL3RA, IL40, IL4R, IL5RA, IL6R, IL6ST, IL7R, IL9R, ILDR1, ILDR2, IMPG2, INAFM1, INSR, INSRR, ISLR, ISLR2, ITFG1, ITGA1, ITGA10, ITGA11, ITGA2, ITGA2B, ITGA3, ITGA4, ITGA5, ITGA6, ITGA7, ITGA8, ITGA9, ITGAD, ITGAE, ITGAL, ITGAM, ITGAV, ITGAX, ITGB6, ITLN1, ITM2A, ITM2B, ITM2C, IYD, IZUMO1, IZUMO2, JAG1, JAG2, JAM2, JAM3, JAML, JTB, KAZALD1, KCNE4, KDR, KEL, KIAA0319, KIAA0319L, KIR2DL1, KIR2DL2, KIR2DL3, KIR2DL4, KIR2DL5A, KIR2DL5B, KIR2DS1, KIR2DS2, KIR2DS3, KIR2DS4, KIR2DS5, KIR3DL1, KIR3DL2, KIR3DL3, KIR3DS1, KIRREL1, KIRREL2, KIRREL3, KIT, KITLG, KL, KLB, KLRB1, KLRC1, KLRC2, KLRC4, KLRD1, KLRF1, KLRG1, KLRG2, KLRK1, KREMEN1, KREMEN2, L1CAM, LAG3, LAIR1, LAIR2, LAMP1, LAMP2, LAMP3, LAMP5, LAX1, LAYN, LCTL, LDLR, LDLRAD1, LDLRAD2, LDLRAD3, LDLRAD4, LEPR, LIFR, LILRA1, LILRA2, LILRA3, LILRA4, LILRA5, LILRA6, LILRB1, LILRB2, LILRB3, LILRB4, LILRB5, LINGO1, LINGO2, LINGO3, LINGO4, LMLN, LNPEP, LRCH1, LRCH4, LRFN1, LRFN2, LRFN3, LRFN4, LRFN5, LRIG1, LRIG2, LRIG3, LRIT1, LRIT2, LRIT3, LRP10, LRP11, LRP12, LRP3, LRP4, LRP5, LRP6, LRP8, LRPAP1, LRRC15, LRRC19, LRRC24, LRRC25, LRRC26, LRRC3, LRRC32, LRRC37A, LRRC37A2, LRRC37A3, LRRC37B, LRRC38, LRRC4, LRRC4B, LRRC4C, LRRC52, LRRC55, LRRC66, LRRN1, LRRN2, LRRN3, LRRN4, LRRN4CL, LRRTM1, LRRTM2, LRRTM3, LRRTM4, LRTM1, LRTM2, LSAMP, LSMEM2, LSR, LTAP1, LTBR, LTK, LVRN, LY6D, LY6E, LY6G5C, LY6G6C, LY6G6D, LY6G6F, LY6H, LY6K, LY75, LY9, LYPD1, LYPD3, LYPD5, LYPD6, LYPD6B, LYSMD3, LYSMD4, LYVE1, M6PR, MADCAM1, MAG, MAMDC4, MANSC1, MCAM, MCEMP1, MDGA1, MDGA2, MEGF10, MEGF11, MEGF8, MEGF9, MELTF, MEP1A, MEP1B, MERTK, MEST, MET, METTL25B, MFAP3, MFAP3L, MFRP, MICA, MICB, MIEF1, MIEF2, MIGA1, MILR1, MIMS1, MINAR1, MME, MMEL1, MMGT1, MMP14, MMP15, MMP16, MMP23B, MMP24, MOG, MPEG1, MPIG6B, MPL, MPZ, MPZL1, MPZL2, MPZL3, MR1, MRC1, MSLN, MSR1, MST1R, MTCL3, MTNAP1, MUC1, MUC13, MUC15, MUC21, MUCL3, MUSK, MXRA5, MXRA7, MXRA8, MYEOV, MYRF, NAALAD2, NAALADL1, NAGPA, NCAM1, NCAM2, NCAN, NCLN, NCMAP, NCR1, NCR2, NCR3, NCSTN, NECTIN1, NECTIN2, NECTIN3, NECTIN4, NEGR1, NEO1, NETO1, NETO2, NFAM1, NFASC, NGFR, NLGN1, NLGN2, NLGN3, NLGN4X, NLGN4Y, NOMO1, NOMO3, NOTCH1, NOTCH2, NOTCH3, NOTCH4, NPDC1, NPHS1, NPHS2, NPR1, NPR2, NPR3, NPTN, NRCAM, NRG1, NRG2, NRG4, NRN1, NRN1L, NRP1, NRP2, NRROS, NRXN1, NRXN2, NRXN3, NSG2, NT5E, NTM, NTNG1, NTRK1, NTRK2, NTRK3, OGFOD3, OLR1, OMG, OPCML, OSCAR, OSMR, OSTM1, OTOA, P2RX2, PAPLN, PARM1, PBOV1, PCDH10, PCDH11X, PCDH11Y, PCDH12, PCDH17, PCDH18, PCDH19, PCDH20, PCDH9, PCDHA13, PCDHA7, PCDHA8, PCDHAC1, PCDHB1, PCDHB10, PCDHB11, PCDHB13, PCDHB3, PCDHB4, PCDHB5, PCDHB6, PCDHB7, PCDHB9, PCDHGA11, PCDHGA2, PCDHGA4, PCDHGA7, PCDHGA8, PCDHGA9, PCDHGB4, PCDHGB5, PCDHGB6, PCDHGC3, PCDHGC4, PCDHGC5, PCSK4, PCSK7, PDCD1, PDCD1LG2, PDGFRA, PDGFRB, PDGFRL, PDPN, PEAR1, PECAM1, PGBD5, PHEX, PI16, PIANP, PIGR, PIK3IP1, PILRA, PILRB, PLA2R1, PLB1, PLD3, PLSCR4, PLVAP, PLXDC1, PLXDC2, PLXNA1, PLXNA2, PLXNA3, PLXNA4, PLXNB1, PLXNB2, PLXNB3, PLXNC1, PLXND1, PMEL, PMEPA1, PODXL, PODXL2, POMGNT1, PRIMA1, PRLR, PRND, PRNP, PROCR, PRRG1, PRRG2, PRRG3, PRRG4, PRSS21, PRSS41, PRSS55, PRSS8, PRTG, PSG1, PSG2, PSG3, PSG4, PSG5, PSG6, PSG7, PSG8, PSG9, PTCRA, PTGFRN, PTK7, PTPRA, PTPRB, PTPRC, PTPRCAP, PTPRD, PTPRE, PTPRF, PTPRG, PTPRH, PTPRJ, PTPRK, PTPRM, PTPRN, PTPRN2, PTPRO, PTPRR, PTPRS, PTPRT, PTPRU, PTPRZ1, PVR, PXDN, PXDNL, QSOX1, QSOX2, RAET1E, RAET1G, RAET1L, RAMP1, RAMP2, RAMP3, RARRES1, RECK, RELL1, RELT, RET, RGMA, RGMB, RNF128, RNF13, RNF130, RNF133, RNF149, RNF150, RNF167, ROBO1, ROBO2, ROBO3, ROBO4, ROR1, ROR2, ROS1, RPN1, RPRML, RTN4R, RTN4RL1, RTP3, RTP4, RYK, SARAF, SAYSD1, SCARB1, SCARF1, SCARF2, SCN1B, SCN2B, SCN3B, SCN4B, SDC1, SDC2, SDC3, SDC4, SDK1, SDK2, SECTM1, SEL1L3, SELE, SELL, SELP, SELPLG, SEMA3A, SEMA3B, SEMA3C, SEMA3D, SEMA3E, SEMA3F, SEMA3G, SEMA4A, SEMA4B, SEMA4C, SEMA4D, SEMA4F, SEMA4G, SEMA5A, SEMA5B, SEMA6A, SEMA6B, SEMA6C, SEMA6D, SEMA7A, SERPINB7, SERTM1, SEZ6, SEZ6L, SEZ6L2, SGCA, SGCB, SGCD, SGCE, SGCG, SGCZ, SHISA2, SHISA3, SHISA4, SHISA5, SHISAL1, SIGIRR, SIGLEC1, SIGLEC10, SIGLEC11, SIGLEC12, SIGLEC14, SIGLEC15, SIGLEC16, SIGLEC5, SIGLEC6, SIGLEC7, SIGLEC8, SIGLEC9, SIGLECL1, SIRPA, SIRPB1, SIRPB2, SIRPD, SIRPG, SIT1, SLAMF1, SLAMF6, SLAMF7, SLAMF8, SLAMF9, SLITRK1, SLITRK2, SLITRK3, SLITRK4, SLITRK5, SLITRK6, SMAGP, SMIM14, SMIM21, SMIM8, SMIM9, SNORC, SNPH, SORCS1, SORCS2, SORCS3, SORL1, SORT1, SPACA1, SPACA4, SPATA31A1, SPATA31A3, SPATA31A5, SPATA31A7, SPATA31D1, SPATA31E1, SPATA9, SPEM1, SPINT1, SPINT2, SPN, SPRN, ST14, ST6GAL1, STAB1, STAB2, STIM1, SUSD1, SUSD2, SUSD3, SUSD4, SUSD5, TACSTD2, TAPBP, TAPBPL, TARM1, TCP11, TCTN2, TCTN3, TECTA, TECTB, TEK, TEX101, TEX29, TFR2, TGFA, TGFBR1, TGFBR2, TGFBR3, TGOLN2, THBD, THSD1, THSD7A, THSD7B, THY1, TIE1, TIGIT, TIMD4, TLR1, TLR10, TLR2, TLR3, TLR4, TLR5, TLR6, TLR7, TLR8, TLR9, TMEFF1, TMEFF2, TMEM106A, TMEM108, TMEM119, TMEM123, TMEM130, TMEM132A, TMEM132B, TMEM132C, TMEM132D, TMEM132E, TMEM154, TMEM156, TMEM158, TMEM167A, TMEM167B, TMEM183A, TMEM190, TMEM207, TMEM213, TMEM240, TMEM25, TMEM52, TMEM52B, TMEM53, TMEM59, TMEM59L, TMEM81, TMEM92, TMEM95, TMEM98, TMEM9B, TMIE, TMIGD1, TMIGD2, TMPRSS11A, TMPRSS11B, TMPRSS11D, TMPRSS11E, TMPRSS11F, TMPRSS12, TMPRSS13, TMPRSS15, TMPRSS2, TMPRSS4, TMPRSS5, TMPRSS7, TMPRSS9, TMX4, TNF, TNFRSF10A, TNFRSF10B, TNFRSF10C, TNFRSF10D, TNFRSF11A, TNFRSF11B, TNFRSF12A, TNFRSF13B, TNFRSF13C, TNFRSF14, TNFRSF17, TNFRSF18, TNFRSF19, TNFRSF1A, TNFRSF1B, TNFRSF21, TNFRSF25, TNFRSF4, TNFRSF6B, TNFRSF8, TNFRSF9, TNFSF10, TNFSF11, TNFSF13, TNFSF14, TNFSF15, TNFSF18, TNFSF4, TNFSF8, TNFSF9, TNMD, TP53I13, TPBG, TPO, TPSG1, TRABD2A, TREH, TREM1, TREM2, TREML1, TREML2, TREML4, TRHDE, TRIL, TXNDC15, TYRO3, TYROBP, TYRP1, ULBP1, ULBP2, ULBP3, UMOD, UMODL1, UNC5A, UNC5B, UNC5C, UNC5D, UPK3BL1, UQCC4, UXS1, VASN, VCAM1, VLDLR, VNN1, VNN2, VPREB1, VPREB3, VSIG1, VSIG10, VSIG2, VSIG4, VSIR, VSTM1, VSTM2A, VSTM2B, VSTM2L, VSTM4, VSTM5, VTCN1, WBP1, WBP1L, WDR11, WFIKKN1, WFIKKN2, XG, XPNPEP2, XXYLT1, ZAN, ZBED8L, ZNRF4, ZP1, ZP2, ZP3, ZP4, ZPBP, ZPBP2, ZPLD1
